Paper: PMC11871737 (part 2 of 2)
Gene lists read by software from the paper's tables and supplementary files (Rummagene). Names were converted to human gene symbols, whatever the organism studied; row order is not kept.

Column: 12943_2025_2271_MOESM23_ESM.xlsx-table-Unnamed_1
Genes (9): S100A9 NT5DC2 NHERF2 TTN SLC24A4 KRT18 TEAD4 PPDPF KCNH2

Column: 12943_2025_2271_MOESM23_ESM.xlsx-table-Unnamed_2
Genes (7): ANKRD36B TEAD4 AGO2 CYSTM1 NHERF2 NKTR DOK4

Column: 12943_2025_2271_MOESM23_ESM.xlsx-table-Unnamed_3
Genes (24): DNHD1 S100A9 S100A8 TGFB3 SLC24A4 CYSTM1 ADAMTS5 VCAN AGO2 KCNH2 TTN PROK2 DOK4 ANKRD36B GPX4 KRT18 TEAD4 DYNLL1 NKTR SMARCA5 CXCR1 ALB LCN2 CKS2

Column: 12943_2025_2271_MOESM23_ESM.xlsx-table-Unnamed_4
Genes (10): S100A8 SLC24A4 CKS2 TTN KCNH2 ANKRD36B RAB32 GPX4 TEAD4 ADAMTS5

Column: 12943_2025_2271_MOESM23_ESM.xlsx-table-Unnamed_5
Genes (15): TTN ADAMTS5 CYSTM1 PROK2 RAB32 DOK4 SOCS3 AGO2 NHERF2 VCAN TGFB3 CKS2 S100A9 ALB SLC24A4

Column: 12943_2025_2271_MOESM23_ESM.xlsx-table-Unnamed_6
Genes (11): ALB CYSTM1 ADAMTS5 DNHD1 KCNH2 CKS2 KRT18 TGFB3 CXCR1 TEAD4 SMARCA5

Column: 12943_2025_2271_MOESM23_ESM.xlsx-table-Unnamed_7
Genes (28): DYNLL1 CYSTM1 PROK2 NKTR KRT18 KCNH2 LCN2 TGFB3 ANKRD36B ADAMTS5 VCAN RAB32 PPDPF DOK4 ALB NT5DC2 SLC24A4 S100A8 CKS2 UBE2Q2 S100A9 CXCR1 TTN TEAD4 SOCS3 GPX4 MAN1A2 AGO2

Column: 12943_2025_2271_MOESM23_ESM.xlsx-table-Unnamed_8
Genes (17): NKTR AGO2 DOK4 KCNH2 CKS2 MAN1A2 S100A8 VCAN DNHD1 ALB TGFB3 CYSTM1 PPDPF S100A9 PROK2 SMARCA5 SLC24A4

Column: 12943_2025_2271_MOESM24_ESM.xlsx-ALL-Supplementary_Table_S14_Differential_expression_analysis_of_key_genes_in_ETR_sig_using_TaqMan_qPCR_data_all_sample; 12943_2025_2271_MOESM24_ESM.xlsx-BRCA-Differential_expression_analysis_of_key_genes_in_ETR_sig_using_TaqMan_qPCR_data_BRCA; 12943_2025_2271_MOESM24_ESM.xlsx-COAD-Differential_expression_analysis_of_key_genes_in_ETR_sig_using_TaqMan_qPCR_data_COAD; 12943_2025_2271_MOESM24_ESM.xlsx-KIRC-Differential_expression_analysis_of_key_genes_in_ETR_sig_using_TaqMan_qPCR_data_KIRC; 12943_2025_2271_MOESM24_ESM.xlsx-LIHC-Differential_expression_analysis_of_key_genes_in_ETR_sig_using_TaqMan_qPCR_data_LIHC; and 5 more
Genes (11): AGO2 CKS2 PPDPF LCN2 KRT18 ALB NHERF2 S100A9 UBE2Q2 FCER1G RAB32

Column: 12943_2025_2271_MOESM27_ESM.xlsx-Supplementary_Table_S17-Unnamed_1
Genes (7): NHERF2 RAB32 KRT18 AGO2 UBE2Q2 LCN2 ALB

Column: 12943_2025_2271_MOESM27_ESM.xlsx-Supplementary_Table_S17-Unnamed_2
Genes (10): AGO2 PPDPF CKS2 UBE2Q2 LCN2 NHERF2 KRT18 S100A9 FCER1G ALB

Column: 12943_2025_2271_MOESM27_ESM.xlsx-Supplementary_Table_S17-Unnamed_3
Genes (9): UBE2Q2 NHERF2 FCER1G ALB PPDPF LCN2 KRT18 RAB32 AGO2

Column: 12943_2025_2271_MOESM27_ESM.xlsx-Supplementary_Table_S17-Unnamed_4
Genes (8): S100A9 RAB32 AGO2 FCER1G KRT18 UBE2Q2 PPDPF LCN2

Column: 12943_2025_2271_MOESM27_ESM.xlsx-Supplementary_Table_S17-Unnamed_5
Genes (8): ALB NHERF2 FCER1G KRT18 S100A9 LCN2 AGO2 CKS2

Column: 12943_2025_2271_MOESM27_ESM.xlsx-Supplementary_Table_S17-Unnamed_6
Genes (9): AGO2 FCER1G ALB LCN2 UBE2Q2 S100A9 KRT18 NHERF2 RAB32

Column: 12943_2025_2271_MOESM27_ESM.xlsx-Supplementary_Table_S17-Unnamed_7
Genes (6): FCER1G AGO2 PPDPF LCN2 ALB KRT18
